Source: Rummagene, which extracts columns of genes from supplementary tables. Genes are given as human symbols even where the study used another organism, and not in the table's order.

Genes (7): KRAS PTEN ATRX RB1 CDKN2A NF1 TP53
Column: pas-48-699.nxml-TABLE_2-Unnamed_0

Paper: PMC11093512
